Source: Rummagene, which extracts columns of genes from supplementary tables. Genes are given as human symbols even where the study used another organism, and not in the table's order.

Genes (20): ALDOA, CREB1, ENO1, FBXO32, FBXW7, GAPDH, LDHA, MAZ, METTL5, MYC, PKM, SKP2, SLC2A1, TPI1, TRIM32, USP28, USP36, USP37, USP5, USP7
Column: CAC2-43-338-s001.docx-0-Antigen
Caption: following primary antibodies and secondary antibodies used for immunofluorescence were listed in Supplementary Table **S1**  Supporting Information  Click here for additional data file

Paper: PMC10009668
